Paper: PMC5470975
Source: Rummagene, which extracts columns of genes from supplementary tables. Genes are given as human symbols even where the study used another organism, and not in the table's order.

Column: oncotarget-08-34374-s002.xlsx-Sheet1-S_Table-1_226_protein-coding_genes_with_significantly_different_expression_between_normal_and_DLBCL_samples
Caption: between normal samples and DLBCL samples. As a result, we obtained 226 protein-coding genes (**Supplementary Table 1**)
Genes (215): A2M, ABI3BP, ACHE, ACP3, ADA, ADAM9, ADAP1, AGT, ALB, AMBP, ANGPTL4, APCS, APOA1, APOA2, APOA4, APOA5, APOBEC3A_B, APOC2, ARHGEF11, AZGP1, BCAR1, BCHE, BMP4, C1QB, C1QC, C1R, C1orf54, CARTPT, CCL11, CCL18, CCL2, CCL3, CCL5, CCR9, CD14, CD163, CD2, CER1, CHIA, CHIT1, CLCF1, CMKLR1, COL25A1, COL3A1, COL4A1, COL6A1, COL6A2, COL6A5, CP, CST3, CST7, CTSB, CTSD, CTSL, CTSS, CX3CL1, CX3CR1, CXCL10, CXCL13, CXCL14, CXCL16, CXCL9, DDR1, DSTN, E2F8, EGF, EGR2, EIF2AK3, ELANE, EML6, ENPP2, F10, F11, F13B, F5, F8, F9, FBLN1, FCN3, FDCSP, FGA, FGB, FGF1, FGF17, FGF23, FN1, FRZB, FSHB, GABRB1, GBP1, GC, GHR, GHRH, GHRL, GJA1, GLA, GMNN, GPNMB, GPR137B, GPR143, GPR160, GSN, GZMA, GZMB, GZMH, HBEGF, HLA-A, HLA-B, HLA-DRB1, HLA-DRB3, HMMR, HP, HPX, HRG, IFNAR2, IFNB1, IFNG, IGF1, IGFALS, IGFBP2, IGFBP3, IGFBP5, IGFBP7, IGSF6, IL1A, IL1B, IL37, IL5, IL6R, INHBA, INS, JCHAIN, KDM5D, KIF11, KIF23, KL, KLK3, KLKB1, KNG1, LBP, LPA, LUM, LYZ, MFAP4, MME, MMP1, MMP12, MMP9, MYBL1, MYH10, MZB1, NCOA7, NLRP4, NPPA, NRG1, NUP62, OLFM4, PAPPA, PCSK5, PDGFB, PF4, PFKFB3, PLA2G12A, PLA2G2F, PLA2G7, PLA2R1, PMCH, PPT1, PROC, PROS1, PRSS1, PRSS2, PSAP, PTH, PTPRK, RBP4, RGS1, RGS13, RNPEP, RRM2, S100A7, S1PR1, SAA1, SELENOP, SERP2, SERPINA1, SERPINA3, SERPINA5, SERPINA7, SERPINC1, SERPINE1, SERPINF2, SERPING1, SFRP2, SHCBP1, SHH, SPARC, SPINK5, SUCLA2, SULF1, TF, TGFB2, TIMP1, TNFRSF17, TNFSF12, TSPYL5, TTR, VEGFA, VTN, VWF, WNT2, WNT3A, WNT8A, WNT9A, WNT9B
